Paper: PMC12876226
Gene lists read by software from the paper's tables and supplementary files (Rummagene). Names were converted to human gene symbols, whatever the organism studied; row order is not kept.

Column: fnins-20-1741065.nxml-Table_5-miRNAs
Genes (16): BAP1, CASP3, CREB1, FOXO1, GRIN2A, GSK3B, KMT2C, SMAD2, SMAD4, SOCS1, STAT3, TERT, TET3, TGFBR2, TSG101, TXNIP

Column: Data_Sheet_1.DOCX-0-Gene
Genes (12): CASP3, DPP9, HOXA11, JAK2, KMT2C, ROCK1, ROCK2, SMAD4, SOCS1, STAT3, TGFBR2, TSG101

Column: Data_Sheet_1.DOCX-0-Gene_1
Genes (11): BAP1, BCL6, CREB1, FOXO1, GRIN2A, GSK3B, SMAD2, SOX2, TERT, TET3, TXNIP

Column: Data_Sheet_2.XLSX-Foglio1-Unnamed_1
Genes (1859): AAK1, ABCA1, ABHD2, ABHD5, ABI1, ABI2, ABL2, ABRACL, ACAP2, ACBD5, ACER2, ACIN1, ACSL4, ACTC1, ACTR1A, ACTR3B, ACTR3C, ACVR1B, ACVR2B, ADAM19, ADAM9, ADAMTS5, ADAR, ADAT2, ADCY9, ADD1, ADI1, ADO, ADRA2A, AEN, AFF1, AFF3, AFF4, AFP, AGAP1, AGFG2, AHCTF1, AHCYL2, AHNAK, AHRR, AJUBA, AKAP10, AKAP11, AKAP17A, AKIRIN1, AKTIP, ALDOA, ALG9, AMMECR1, AMOTL1, AMOTL2, ANGEL1, ANKFY1, ANKH, ANKIB1, ANKRA2, ANKRD12, ANKRD13C, ANKRD29, ANKRD33B, ANKRD40CL, ANKRD50, ANKRD52, ANKRD9, ANLN, ANO6, ANP32B, ANP32E, ANXA6, AP1G1, AP2A1, AP2B1, AP3D1, AP5S1, APC, APH1A, APH1B, APLP2, APP, APPL1, AQR, ARAP2, ARC, ARCN1, ARHGAP1, ARHGAP12, ARHGAP21, ARHGAP35, ARHGDIA, ARHGEF10, ARHGEF12, ARHGEF18, ARHGEF3, ARHGEF7, ARID1A, ARID3A, ARID4A, ARID4B, ARID5B, ARIH1, ARL1, ARL13B, ARL2BP, ARL4A, ARL4C, ARL5A, ARMC1, ARMC8, ARMH3, ARPP19, ARSJ, ASAP1, ASB1, ASB3, ASB6, ASCC3, ASF1A, ASH1L, ASXL2, ASXL3, ATAD2, ATE1, ATF7IP, ATG12, ATG14, ATG16L1, ATG2A, ATG2B, ATG5, ATL2, ATL3, ATMIN, ATP1A1, ATP1B3, ATP2A2, ATP2B1, ATP2B2, ATXN1, ATXN7, ATXN7L1, ATXN7L3B, AVEN, AVL9, AZIN1, B2M, B3GALT5, B4GALT1, B4GALT5, B4GALT6, BAG2, BAG5, BAG6, BAHD1, BAMBI, BAP1, BAZ2B, BBC3, BBX, BCAS3, BCAS4, BCL11B, BCL2, BCL2L11, BCL2L2, BCL6, BCL9, BCL9L, BCLAF1, BCOR, BDP1, BECN1, BICD2, BIRC5, BIRC6, BLCAP, BLOC1S3, BLTP3A, BMI1, BMP2, BMP2K, BMP8B, BMPR2, BNC2, BNIP2, BNIP3L, BOLA1, BRD1, BRI3BP, BRMS1L, BRWD1, BRWD3, BSCL2, BTBD1, BTBD10, BTBD19, BTBD7, BTD, BTG1, BTG2, BTG3, BTN3A1, BTN3A2, BTN3A3, BUB1, BZW1, C18orf32, C1orf198, C21orf91, C2CD2, C2orf69, C3orf38, C3orf70, C6orf120, C6orf62, C7orf33, C8orf76, C9orf40, CA12, CAB39, CABLES1, CABP2, CACNB1, CADM2, CALD1, CALM3, CALR, CALU, CAMK2D, CAMK2N1, CAMK2N2, CAMSAP2, CAMTA1, CAND1, CAPN15, CAPN7, CAPRIN2, CAPZA1, CARNMT1, CARS1, CASP2, CASP3, CASP7, CASP8, CAV1, CBFB, CBL, CBX2, CBX3, CBX4, CBX5, CBX8, CCDC117, CCDC120, CCDC137, CCDC43, CCDC50, CCDC6, CCDC71L, CCDC77, CCDC88A, CCDC97, CCL1, CCNA2, CCNB1IP1, CCND1, CCND2, CCNE2, CCNG2, CCNT2, CCNY, CCSER2, CCT5, CD164, CD226, CD274, CD276, CD2AP, CD34, CDC37L1, CDC40, CDC7, CDCA7, CDCP1, CDH13, CDIN1, CDK12, CDK16, CDK2, CDK5R2, CDKN1A, CDKN1B, CDYL, CECR2, CELF1, CELF2, CELF3, CELSR3, CENPN, CENPQ, CEP104, CEP120, CEP170, CEP350, CEP43, CEP57, CEP57L1, CEP97, CERCAM, CERS6, CFAP97D1, CFDP1, CFL2, CHAF1A, CHD1, CHD2, CHD7, CHD9, CHDH, CHIC1, CHMP2B, CHMP3, CHN2, CIC, CIT, CKAP2, CLASP1, CLCC1, CLCN3, CLDN1, CLIC4, CLIP4, CLN8, CLOCK, CLPX, CLSTN2, CLTC, CLUH, CMKLR1, CMPK1, CMTR2, CNEP1R1, CNOT4, CNOT6, CNOT6L, CNOT7, COIL, COMMD6, COPS2, COQ2, COTL1, COX7A2L, CPEB2, CPEB3, CPEB4, CPNE8, CPOX, CPS1, CPSF6, CREB1, CREB5, CREBRF, CRIM1, CRIPT, CRK, CRKL, CRMP1, CROT, CRTAP, CRTC3, CRY2, CRYBG3, CS, CSDE1, CSGALNACT1, CSNK1A1, CSNK1G1, CSNK1G3, CSRNP3, CSRP1, CTDSPL2, CTHRC1, CTPS1, CTSA, CTSS, CUL2, CUL3, CYB561, CYB561D1, CYB5D1, CYB5R4, CYBRD1, CYP2C19, CYP2U1, CYTH3, DAB2, DAGLA, DAZAP2, DBF4, DCAF11, DCAF8, DCBLD2, DCP2, DCTN4, DCTN6, DCUN1D1, DCUN1D3, DDAH1, DDHD1, DDI2, DDIT4, DDX17, DDX23, DDX3Y, DDX5, DEDD, DEGS1, DENND11, DENND4A, DENND5B, DERL2, DESI1, DESI2, DGKH, DGKZ, DHX30, DHX36, DHX40, DHX9, DIP2C, DIXDC1, DLC1, DLG5, DLGAP4, DLK1, DLL4, DMPK, DNAJB6, DNAJB9, DNAJC10, DNAJC13, DNAJC27, DNAJC28, DNAJC5, DNAL1, DNM1L, DNMT3A, DNMT3B, DORIP1, DPP9, DPY19L1, DPY19L3, DPYSL2, DST, DSTYK, DTX2, DTX3L, DUSP1, DUSP18, DUSP2, DUSP8, DYNC1LI2, DYNLT1, DYRK2, E2F1, E2F2, E2F3, E2F5, E2F7, EDC3, EDEM1, EDEM3, EEA1, EED, EEF1A1, EEIG1, EFCAB14, EFCAB5, EFNA1, EFNB2, EFR3A, EFTUD2, EGF, EGLN3, EIF2B2, EIF2S1, EIF3J, EIF4A2, EIF4E, EIF4G2, EIF4H, EIF5, EIF5A2, ELAVL2, ELAVL3, ELAVL4, ELFN2, ELK1, ELK3, ELK4, ELL, ELL2, ELMO2, ELOVL5, ELOVL6, EML4, EMSY, ENPP4, ENPP5, ENSA, ENTPD1, ENTPD4, EP300, EPAS1, EPB41, EPB41L4B, EPG5, EPHA4, EPHA7, EPOP, EPS15L1, EPS8, ERAP1, ERC1, EREG, ERI1, ERLIN1, ERRFI1, ESRRA, ETF1, ETNK2, ETS1, ETV1, ETV5, EVI5, EXOC2, EXPH5, EXTL2, EZH1, F2R, F3, FAF2, FAM117A, FAM117B, FAM133A, FAM13A, FAM168A, FAM168B, FAM199X, FAM219B, FAM222B, FAM43A, FAM53C, FAM8A1, FAM91A1, FANCF, FAP, FBN1, FBRSL1, FBXL14, FBXL16, FBXL20, FBXL3, FBXL5, FBXO10, FBXO21, FBXO22, FBXO28, FBXO31, FBXO34, FBXO45, FBXO48, FBXW11, FBXW2, FBXW7, FCER1G, FCHO2, FEM1B, FEM1C, FERMT2, FEZ2, FGD4, FGF5, FHIP2A, FICD, FIGN, FITM2, FJX1, FKBP14, FKBP1A, FLNA, FLT1, FLVCR1, FMNL3, FN1, FN3KRP, FNBP1L, FNBP4, FNDC3A, FNDC3B, FNIP1, FOSL2, FOXA1, FOXB1, FOXC1, FOXD1, FOXG1, FOXJ2, FOXJ3, FOXK2, FOXN2, FOXN3, FOXO1, FOXP1, FOXQ1, FOXRED2, FRK, FRMD4A, FRMD6, FRS2, FRZB, FSCN1, FST, FSTL1, FTO, FUBP3, FUCA1, FURIN, FXR1, FYCO1, FYN, FZD3, G3BP1, G3BP2, G6PC1, GAB1, GABBR1, GALNT1, GALNT10, GALNT2, GALNT3, GALNT7, GAN, GARRE1, GATA4, GATA6, GBF1, GBP3, GCFC2, GCLC, GCNT4, GDE1, GDF11, GDF15, GDNF, GFPT1, GFPT2, GID4, GID8, GIGYF1, GIGYF2, GINM1, GINS4, GIT2, GLCCI1, GLCE, GLG1, GLO1, GMEB2, GMFB, GNA13, GNAI2, GNAQ, GNB5, GNG12, GNPDA1, GNPDA2, GNS, GOLGA1, GOLGA8B, GOLIM4, GOLPH3L, GOLT1B, GPAM, GPATCH8, GPD2, GPM6A, GPR137B, GPR137C, GPR157, GPR37L1, GPR6, GPR63, GPR75, GPR75-ASB3, GPR78, GPRC5B, GPRIN2, GPRIN3, GRAMD1A, GRB10, GREB1L, GRHL2, GRK2, GSE1, GSK3B, GTF2E1, GTF2E2, GTF2H3, GXYLT1, H2BC26, H6PD, HABP4, HACD4, HAPSTR1, HAS2, HASPIN, HAT1, HAUS8, HAVCR1, HBP1, HCCS, HCFC2, HCN2, HDIP1, HECA, HECTD1, HECTD2, HEG1, HERPUD2, HHIPL1, HIC2, HIF1A, HIF1AN, HIPK1, HIPK2, HIPK3, HIVEP3, HLA-B, HLA-E, HMBOX1, HMGA2, HMGB3, HMMR, HNRNPA3, HNRNPD, HNRNPH1, HNRNPK, HNRNPL, HNRNPR, HNRNPU, HNRNPUL2, HOOK3, HOXA10, HOXA11, HOXB5, HOXD11, HP1BP3, HRK, HSPA13, HSPA1B, HSPA5, HSPA8, HSPE1-MOB4, HYCC1, HYCC2, ICMT, IER2, IER3, IER5, IFFO2, IFI6, IFIT5, IFNAR1, IFNAR2, IGF1R, IGF2BP1, IGF2R, IGSF3, IKBKB, IKZF2, IKZF3, IL13RA1, IL17RA, IL17RD, IL6ST, ING5, INHBA, INIP, INO80D, INSIG1, INTS15, INTS2, IP6K3, IPMK, IPO7, IQCB1, IQSEC1, IQSEC2, IRF1, IRF4, IRF9, IRS1, IRS2, ISCA2, ITCH, ITGA3, ITGA6, ITGB8, ITM2B, ITPK1, ITPKB, ITPR1, ITPRID2, JADE3, JAK1, JAK2, JAZF1, JCAD, JDP2, JOSD1, JPT1, JUN, JUNB, KANK1, KANK2, KAT2B, KAT7, KATNAL1, KBTBD6, KBTBD8, KCNA6, KCNB1, KCTD20, KCTD5, KDM2A, KDM2B, KDM3A, KDM5B, KDM6B, KDR, KHNYN, KIAA0040, KIAA0232, KIAA0513, KIAA1191, KIF11, KIF13A, KIF1B, KIF23, KIF3B, KIF5A, KIF6, KIRREL1, KLF10, KLF11, KLF12, KLF13, KLF14, KLF3, KLF4, KLF6, KLF8, KLF9, KLHDC10, KLHL14, KLHL15, KLHL2, KLHL20, KLHL28, KLHL36, KLHL8, KMT2A, KMT2B, KMT2C, KMT2D, KMT5A, KPNA2, KPNA3, KPNA4, KPNA6, KRAS, KREMEN1, KRR1, KRT10, KRT80, KSR1, LAMA3, LAMC1, LAMTOR1, LAPTM4A, LARP1, LARP1B, LARP4, LARS1, LAS1L, LASP1, LATS2, LBR, LCLAT1, LCOR, LCP1, LDLR, LDLRAP1, LEPROT, LGALS8, LHFPL2, LHX4, LIF, LIFR, LILRA5, LILRB2, LIMA1, LIMK1, LIMS1, LIN28B, LIN7B, LIN7C, LITAF, LLPH, LMAN1, LMBR1, LMBR1L, LMCD1, LMNB1, LMO7, LONRF1, LOX, LPAR1, LPCAT1, LPGAT1, LPIN2, LRCH1, LRCH2, LRIG1, LRIG2, LRP12, LRP6, LRPAP1, LRRC58, LRRC8B, LRRC8C, LRRC8D, LSM14B, LTAP1, LTBP2, LUC7L, LUZP1, LYN, LYSET, LYSMD3, LYST, LZIC, M6PR, MAF, MAFG, MAGEB4, MAGI3, MAK16, MAML1, MAN1A2, MAP1B, MAP3K1, MAP3K2, MAP3K21, MAP3K3, MAP3K5, MAP3K7, MAP3K8, MAP3K9, MAP4K4, MAP7, MAPK1, MAPK1IP1L, MAPK4, MAPK8, MAPRE1, MAPRE2, MAPRE3, MARCHF6, MARCKS, MARVELD3, MAST3, MASTL, MAT2B, MATR3, MAZ, MBD2, MBD5, MBNL1, MBNL2, MBTPS1, MBTPS2, MCC, MCF2L, MCFD2, MCL1, MCM3, MCM8, MDM2, MDM4, MECP2, MED1, MED12L, MED13, MED17, MEF2A, MEF2D, MEGF8, MELK, METTL21A, MEX3B, MEX3D, MFAP3L, MFHAS1, MFN1, MFN2, MFSD11, MFSD6, MFSD8, MGA, MGMT, MIA3, MIB1, MICB, MICOS10-NBL1, MID1, MIDEAS, MIDN, MIEF1, MIER2, MIER3, MIGA2, MIMS1, MIMS2, MINK1, MKLN1, MKNK2, MKRN1, MKRN3, MLLT1, MLXIP, MMADHC, MMD, MME, MMP11, MMP13, MMP2, MNT, MOB1A, MOB4, MOCS2, MORF4L1, MOSMO, MOSPD2, MRFAP1, MRTFB, MSANTD2, MSANTD4, MSH6, MSI2, MSL1, MSL2, MSMO1, MSN, MT1X, MTA1, MTDH, MTF1, MTF2, MTHFD1, MTMR1, MTMR3, MTPAP, MTSS1, MTSS2, MXD4, MXI1, MYB, MYBL2, MYC, MYCL, MYCN, MYL6, MYLIP, MYO1D, MYO5A, MYO5B, MYO9A, MYSM1, MYZAP, MZT1, N4BP2, NAA25, NAA30, NAA50, NABP1, NACC2, NAGK, NAP1L1, NAP1L4, NAPEPLD, NAPG, NARS1, NAV1, NBEA, NBEAL1, NBL1, NCAPD2, NCOA2, NCOA3, NCOR2, NDEL1, NDUFA7, NDUFAF6, NDUFB11, NECTIN3, NECTIN4, NEDD1, NEDD4, NEDD4L, NEFH, NETO2, NEUROD1, NFAT5, NFATC2IP, NFATC3, NFIA, NFIB, NFIC, NFYA, NFYB, NGRN, NHLRC3, NHSL3, NIBAN1, NID1, NIN, NIPA1, NKAP, NKIRAS1, NLGN4X, NLK, NLRP10, NOTCH1, NOTCH2, NOVA1, NOVA2, NPAT, NPEPPS, NPFFR1, NPLOC4, NPM1, NPNT, NR2C2, NR3C1, NR3C2, NR5A2, NR6A1, NRBF2, NRBP1, NRIP1, NRIP3, NRP1, NRXN3, NSD1, NSG2, NT5DC3, NTN4, NUBP1, NUCKS1, NUDCD3, NUDT3, NUDT5, NUFIP2, NUP133, NUP35, OCRL, OGA, OPRK1, OR52K1, ORAI1, ORAI2, ORC2, ORMDL3, OSTM1, OTUD1, OTUD3, OTUD4, OTUD6B, OVOL1, OXR1, P4HA1, PAAF1, PABPC1, PAF1, PAFAH1B1, PAFAH1B2, PAG1, PAIP2, PAK2, PAK4, PALLD, PALM2AKAP2, PANK3, PARD6B, PARP1, PAWR, PAX9, PBRM1, PBX3, PCDH10, PCDH19, PCDHB16, PCGF3, PCGF5, PCLAF, PCMTD1, PCNP, PCP4L1, PCSK1, PDCD10, PDCL, PDE11A, PDE7A, PDGFB, PDGFRB, PDLIM5, PDP2, PDPK1, PDPR, PDZD11, PEAK1, PEG10, PELI1, PER1, PER2, PER3, PEX5L, PFKFB3, PFKP, PFN2, PGGT1B, PGM1, PGM2L1, PGM3, PHACTR2, PHAF1, PHC3, PHF1, PHF12, PHF13, PHF6, PHIP, PHLPP2, PHTF2, PI4K2B, PIAS4, PICALM, PIEZO2, PIGA, PIK3CG, PIK3R1, PIK3R2, PIKFYVE, PIN1, PIP4K2A, PIP4K2B, PIP4K2C, PITPNA, PITPNM2, PITPNM3, PKD1, PKD2, PKIA, PKM, PKMYT1, PKN2, PKNOX1, PLA2G12A, PLA2G4D, PLAG1, PLAGL2, PLCG1, PLEKHM1, PLEKHO2, PLK1, PLK2, PLS1, PLSCR4, PLXDC2, PLXNA1, PLXNC1, PMAIP1, PNMA5, POC1B-GALNT4, POFUT1, POLE, POLE3, POLH, POLQ, POLR3E, POLR3G, PON2, POPDC1, POU2F1, POU6F1, PPARA, PPARD, PPARGC1A, PPARGC1B, PPIL3, PPIL4, PPIP5K2, PPM1A, PPM1E, PPP1CB, PPP1R10, PPP1R12A, PPP1R12B, PPP1R14C, PPP1R15B, PPP1R18, PPP1R2, PPP1R3B, PPP1R9B, PPP2CA, PPP2R1B, PPP2R2A, PPP2R5E, PPP3CA, PPP3CB, PPP3R1, PPP6C, PPP6R3, PPTC7, PRAMEF11, PRAMEF15, PRAMEF26, PRAMEF4, PRAMEF9, PRDM1, PRDX1, PREPL, PREX1, PRKACB, PRKAR1A, PRLR, PRNP, PROM2, PROSER1, PROSER2, PRPF3, PRPF38A, PRPF4, PRPF40A, PRR14L, PRR15, PRRC2B, PRRG1, PRRG4, PRRX1, PSMB5, PSMD1, PSMD7, PSMG1, PTAR1, PTBP1, PTDSS1, PTEN, PTGFRN, PTK2, PTP4A1, PTP4A2, PTPA, PTPDC1, PTPN12, PTPN13, PTPN4, PTPN6, PTPRD, PUM2, PURA, PURB, PXDC1, PXK, PYCARD, PYGO1, QKI, QPCTL, R3HDM1, RAB10, RAB11A, RAB11FIP1, RAB12, RAB14, RAB15, RAB18, RAB21, RAB22A, RAB23, RAB30, RAB32, RAB37, RAB38, RAB3B, RAB3D, RAB3GAP2, RAB42, RAB4A, RAB5B, RAB7A, RAB8B, RABEP1, RACGAP1, RAD23B, RAI1, RAI14, RALGPS2, RAN, RANBP10, RANBP9, RAP1B, RAP2A, RAP2B, RAP2C, RAPGEF1, RAPGEF2, RAPGEF4, RAPGEFL1, RAPH1, RARG, RASA1, RASA2, RASD1, RASGRP3, RASL11B, RASSF2, RASSF3, RASSF8, RB1, RBAK, RBBP7, RBFOX2, RBL1, RBL2, RBM12, RBM12B, RBM15B, RBM20, RBM25, RBMS1, RCCD1, RCOR1, REEP1, REEP3, REEP5, REL, REST, RETREG3, REV3L, RFC2, RFX1, RFX7, RGL1, RGMA, RGMB, RGS9BP, RHEBL1, RHOA, RHOB, RHOC, RIF1, RIMKLA, RIMS4, RIN2, RIOK3, RLIM, RND3, RNF103-CHMP3, RNF111, RNF122, RNF128, RNF138, RNF144B, RNF150, RNF157, RNF2, RNF217, RNF220, RNF24, RNF34, RNF38, RNF4, RNF44, RNPS1, ROCK1, ROCK2, RORA, RORC, RPA2, RPL35A, RPL37, RPL7, RPP14, RPP25, RPP30, RPRD2, RPS24, RPS6KA2, RPS6KA3, RPS6KA4, RPS6KA5, RRAGD, RRAS2, RRBP1, RRM2, RRN3, RSBN1, RSRP1, RTCB, RTF1, RTKN, RTN2, RTN4R, RUFY2, RUNDC1, RUNX1, RUNX1T1, RUNX2, RUNX3, RXFP4, RYBP, S100PBP, S1PR1, SACK1C, SACK1D, SACS, SAE1, SALL1, SALL3, SAMD12, SAMD4A, SAMD8, SAMD9L, SAMTOR, SAR1B, SASH1, SBF1, SBK1, SBSN, SCAMP1, SCAMP2, SCAMP5, SCD, SCD5, SCML2, SCN2A, SCN4B, SCYL3, SEC22C, SEC23A, SEC23IP, SEC24A, SEC24C, SEC31A, SEC61A2, SECISBP2L, SELENOS, SEM1, SEMA3A, SEMA4B, SEMA4G, SEMA6D, SEMA7A, SENP1, SENP2, SEPTIN7, SERAC1, SERP1, SERPINB9, SERPINH1, SESN1, SESN2, SESN3, SET, SETD5, SETX, SF1, SF3A3, SF3B1, SFRP1, SFXN1, SGCD, SGMS1, SGPL1, SGPP2, SGTA, SGTB, SH3GLB1, SH3PXD2A, SH3TC2, SHC1, SHCBP1, SHISA5, SHOC2, SIK1, SIKE1, SINHCAF, SIRAL2, SKI, SKIL, SLAIN2, SLC20A2, SLC22A23, SLC25A43, SLC29A1, SLC2A1, SLC30A1, SLC35C1, SLC35E3, SLC35F5, SLC35G2, SLC39A13, SLC4A7, SLC52A3, SLC5A3, SLC67A2, SLC71A1, SLC7A11, SLC7A5, SLFN5, SLK, SMAD2, SMAD4, SMAD5, SMAD9, SMG7, SMIM13, SMOC1, SNAI1, SOCS1, SOCS3, SOCS5, SOD2, SOX4, SP1, SP4, SPAG1, SPINDOC, SPOPL, SQSTM1, SRCAP, SRRM2, SRSF2, SRSF7, SSH2, SSX2IP, STAT3, STAU1, STK10, STK17B, STRIP1, STX16, STX17, STX1B, SUCO, SUMF1, SUSD6, SUZ12, SYT4, SZT2, TAF1D, TAL1, TANC1, TAOK1, TAOK3, TASOR2, TAX1BP1, TBC1D10B, TBC1D17, TBC1D9, TBCE, TBK1, TBL1XR1, TBPL1, TCEA3, TCEANC2, TCF4, TCF7L1, TCF7L2, TENT4B, TENT5A, TENT5C, TERF2, TEX261, TEX9, TFAM, TFPI, TGFBR2, TGM2, THAP12, THAP6, THBS1, THUMPD1, TIPIN, TLCD3A, TLR2, TM9SF3, TMBIM4, TMBIM6, TMCC1, TMED2, TMEM123, TMEM127, TMEM138, TMEM167A, TMEM184B, TMEM200C, TMEM242, TMEM245, TMEM248, TMEM63C, TMEM64, TMEM86A, TMEM9B, TMOD1, TMPO, TMX3, TNFAIP1, TNFRSF10B, TNFRSF21, TNKS2, TNNI1, TNRC6A, TNRC6B, TOLLIP, TOMM20, TOPORS, TP53, TP53INP1, TP53INP2, TPP1, TPRG1L, TRAF6, TRAPPC10, TRAPPC14, TRAPPC6A, TRIM23, TRIM32, TRIM8, TRIP10, TRIP12, TSC22D1, TSG101, TSPAN14, TTC9, TTPAL, TUBB, TWF1, TXLNA, TXNDC16, TXNIP, U2SURP, UBC, UBE2D3, UBE2F, UBE2Q2, UBE3C, UBN1, UBXN2A, UBXN2B, UGCG, ULK1, UNC13A, UNK, UQCRFS1, UQCRQ, USP16, USP22, USP28, USP3, USP32, USP35, USP37, USP46, VAC14, VCF1, VCPIP1, VCPKMT, VEGFA, VLDLR, VPS13C, VPS33A, VWDE, WAC, WDFY2, WDFY3, WDR37, WDR82, WEE1, WIPF2, WNK3, WNT2B, XBP1, XIAP, XPO1, XRCC3, YES1, YOD1, YWHAE, YWHAZ, ZBTB10, ZBTB18, ZBTB33, ZBTB39, ZBTB4, ZBTB41, ZBTB49, ZBTB5, ZBTB6, ZBTB7A, ZBTB9, ZC3H12C, ZCCHC24, ZDHHC20, ZEB1, ZFAND5, ZFP36L1, ZFYVE21, ZFYVE26, ZFYVE9, ZMAT3, ZNF107, ZNF12, ZNF202, ZNF217, ZNF264, ZNF280B, ZNF282, ZNF300, ZNF385A, ZNF445, ZNF460, ZNF507, ZNF585B, ZNF629, ZNF681, ZNF706, ZNF730, ZNF770, ZNF800, ZNF85, ZNFX1, ZNRF1, ZRANB1, ZSCAN29, ZWINT, ZXDB, ZYG11A
